Paper: PMC13584581
Source: Rummagene, which extracts columns of genes from supplementary tables. Genes are given as human symbols even where the study used another organism, and not in the table's order.

Column: v1.xml-Table_2-Gene
Genes (5): ABCA4, DUOX2, SRD5A2, GJB2, UGT1A1

Column: 12884_2026_9571_MOESM1_ESM.xlsx-Table_S1-Gene
Genes (485): DSP, NAGS, EIF2B5, WDR62, RPE65, MCPH1, CYP11B1, PEX2, F9, GJB6, LRBA, ATP7A, IVD, ACSF3, MED17, CFTR, ST3GAL5, SGCA, CAPN3, TYR, DNAI1, VPS13A, HMGCL, PLP1, ATP8B1, CNGB3, SEPSECS, PDHA1, MCEE, ARX, MESP2, UPB1, SH2D1A, ARSL, LIPA, SGCD, CYP17A1, PRF1, SPINK5, PSAP, SGCB, PLG, EYS, FKBP10, MFSD8, ETFA, ILDR1, CYP4V2, MID1, ABCA4, DPYS, HBA2, SKIC3, BCKDHB, POLR3A, MTM1, BCKDHA, WFS1, ACADSB, NR2E3, GLB1, SCNN1B, GALNS, NBN, BBS10, SCNN1A, NDRG1, GCDH, LAMB3, TPP1, PAK3, NPHS1, FH, CLN6, RAB23, OTC, TCIRG1, SLC12A3, TH, TRIM37, IL2RG, DNAAF19, BSCL2, FAH, MEFV, EMD, PGK1, EDA, CHM, CDH23, DYSF, QDPR, MMADHC, UGT1A1, SLC6A8, TMEM216, RDH12, TGM1, SLC19A3, SCNN1G, HGSNAT, VPS13B, GUSB, CYP19A1, ARSB, GRHPR, SMPD1, DNAI2, CPT2, FGD1, RAPSN, GALT, ASL, CTNS, PEX10, PLOD1, IDS, ABCB11, ALPL, MVK, WRN, POLR1C, ZFYVE26, THOC2, USH1G, CEP290, MLC1, GJB1, DOK7, HSD17B4, ABCD4, CYP1B1, SLC25A20, ZDHHC9, NDP, SLC4A11, TRMU, HJV, COL4A5, PRPS1, HEXA, SACS, CERKL, AFF2, TG, POMT1, DCX, NPHP1, NDUFS6, ATP6V1B1, TPO, ERCC8, IYD, NR0B1, DCLRE1C, PANK2, MMAB, OCRL, GNE, TSFM, PHF8, SLC25A13, ERCC2, COL27A1, CYBB, TECPR2, TYMP, DHCR7, CNGA3, RAG1, NEB, CPT1A, MCCC1, PLA2G6, VRK1, APTX, PFKM, ABCC6, DNAL1, HBA1, FAM161A, CASQ2, GAMT, NAGLU, ALMS1, PPT1, CLN8, SMN1, SLC25A15, TRIM32, XPA, ACADS, PYGM, DNAH5, PEX6, AIPL1, GALE, SGCG, CHRNE, ATP7B, SLC37A4, TRIOBP, HPS3, MTRR, PEX12, BBS1, CLN3, FMO3, IL36RN, SLC17A5, TPRN, CHRNG, ZNF711, GP9, PDE6A, RTEL1, SLC26A2, ALDH3A2, PUS1, FKTN, PCCA, GNPTAB, MMUT, MAN2B1, DMD, MYO15A, TBX19, LRP2, NPC2, ACADM, LDLRAP1, PROP1, CDAN1, RPGR, SPG11, GFM1, IL10RA, PAH, MOCS1, FANCA, VSX2, SLC5A5, GLA, MYO7A, TMEM67, GNS, HEXB, SCO2, SERPINA1, BRWD3, ESCO2, MPL, MPV17, ALDH4A1, OXCT1, NPC1, LAMA2, L1CAM, FTCD, ABCD1, DUOXA2, OPA3, LAMC2, CDHR1, GRIP1, TMC1, GP1BA, COL4A4, AHCY, BSND, MCOLN1, POLG, GAA, TRDN, IDH3B, FTSJ1, F7, PCCB, JAK3, HPRT1, GUCY2D, SLC7A14, ACAT1, HLCS, PORCN, CNGB1, TAT, CC2D2A, SLC6A19, CYP11B2, SLC16A2, HADHA, VPS45, LIFR, LAMA3, ARSA, ALG6, HOGA1, AGL, AGA, ASPM, RPGRIP1L, CHST6, F8, CLCN1, MTMR2, CYP27A1, DUOX2, SURF1, SLC45A2, F5, MMACHC, ATM, PQBP1, SLC22A5, ANO10, ATRX, HGD, AIRE, ARL13B, CTSK, DLD, SLC12A6, ETFDH, ASPA, GDAP1, AGXT, SLC26A4, SLC46A1, CYP21A2, OTOF, VWF, PEX7, HYAL1, ADGRG1, RP2, SGSH, NAGA, CIITA, ARG1, DLG3, TSHB, AMT, CLN5, RS1, CCDC88C, MTFMT, PHGDH, CPS1, CUL4B, IDUA, CNGA1, XPC, GLE1, NPHS2, CLRN1, ADA, USH2A, CYBA, ELP1, OCA2, CCDC39, COL7A1, ETFB, SLC26A3, RARS2, ETHE1, MPI, PDHB, LOXHD1, GLDC, IL1RAPL1, POU3F4, AQP2, EVC, BCS1L, FANCG, LHX3, DHDDS, SPG7, CYP27B1, ACADVL, MTTP, NDUFAF5, BLM, POMT2, TFR2, CYP11A1, FANCC, TF, LCA5, ATP6V0A4, PTS, RNASEH2B, ABCC8, RYR1, SLC39A4, PROS1, WHRN, SRD5A2, KDM5C, HBB, ADK, PMM2, ASNS, LRPPRC, PC, STAR, ACOX1, SERPINF1, MKKS, CD40LG, NTRK1, GBA1, MYH2, GNPTG, DYNC2H1, BBS2, OAT, CPAP, HSD3B2, ABCA3, UNC13D, PKHD1, LYST, BBS12, HAX1, GALC, LRP5, GJB2, ASS1, RAG2, BTD, EIF2AK3, GBE1, F2, DBT, SLC35A3, SAMHD1, HYLS1, SMARCAL1, POMGNT1, OPHN1, F11, SYN1, TTPA, G6PC1, SLC7A7, CRB1, GPR143, LPL, EXOSC3, EVC2, MKS1, MTHFR, AP1S2, RAX, KCNJ11, CBS, MCCC2, PCDH15, ACE, HPS1, NPHP3, ACAD9, ERCC6, P3H1, COL4A3, AHI1, ALDOB, PEX1, ADAMTS2, USH1C, NPHP4, ODAD3, LMBRD1, WAS, SUMF1, AGPS, SH3TC2, GALK1, UPF3B, FKRP, MMAA, HSD17B3

Column: 12884_2026_9571_MOESM2_ESM.xlsx-Table_S2-Gene; 12884_2026_9571_MOESM2_ESM.xlsx-Table_S3-Gene
Genes (73): GAA, CNGB1, GALC, DYNC2H1, SMN1, ABCA4, DNAI1, ILDR1, PAH, HJV, UPB1, COL4A3, ACADS, CAPN3, WRN, SRD5A2, SLC25A13, MCOLN1, PCDH15, TPO, ACADM, TRIM37, SGSH, ATP6V0A4, PMM2, SERPINF1, GJB2, VWF, SACS, UGT1A1, GBA1, NPHS1, EYS, SLC12A3, ARL13B, FMO3, VRK1, ALPL, IL36RN, MMUT, HADHA, BBS2, NAGLU, MYO15A, RYR1, TYR, OCA2, BTD, CNGA1, NEB, ABCC6, IL10RA, ASL, CEP290, ATP7B, CYP4V2, GNE, HBB, PEX10, PLA2G6, DNAH5, SLC26A4, POMT1, DUOX2, GALT, PDE6A, ACADSB, MMACHC, MTHFR, PKHD1, CYP21A2, TPP1, GP1BA
